Gene lists read by software from the paper's tables and supplementary files (Rummagene). Names were converted to human gene symbols, whatever the organism studied; row order is not kept.

Genes (24): HS2ST1, XYLT2, NDST3, HS3ST5, EXTL3, B3GALT6, HS3ST1, HS6ST2, EXT2, EXTL1, HS6ST1, NDST1, NDST2, NDST4, EXTL2, B4GALT7, HS3ST3A1, HS3ST3B1, HS6ST3, B3GAT3, HS3ST2, GLCE, EXT1, XYLT1
Column: 41598_2025_5179_MOESM13_ESM.xlsx-Supplementary_Table_3-Unnamed_257

Genes (14): B3GNT7, CHST2, B4GALT4, ST3GAL1, B3GNT2, FUT8, ST3GAL2, CHST4, B4GALT1, CHST6, CHST1, B4GALT3, ST3GAL3, B4GALT2
Column: 41598_2025_5179_MOESM13_ESM.xlsx-Supplementary_Table_3-Unnamed_258

Genes (19): HYAL1, GLB1, GNS, SPAM1, IDS, HYAL4, HGSNAT, HPSE, GUSB, IDUA, HEXB, NAGLU, SGSH, HYAL3, HEXA, ARSB, HYAL2, GALNS, HPSE2
Column: 41598_2025_5179_MOESM13_ESM.xlsx-Supplementary_Table_3-Unnamed_259

Genes (15): B4GALNT1, GLB1, HEXA, HEXB, ST3GAL2, ST3GAL1, ST6GALNAC5, ST8SIA5, ST6GALNAC6, ST6GALNAC4, B3GALT4, SLC33A1, ST8SIA1, ST3GAL5, ST6GALNAC3
Column: 41598_2025_5179_MOESM13_ESM.xlsx-Supplementary_Table_3-Unnamed_260

Genes (16): FUT2, A3GALT2, HEXB, B3GALT5, GBGT1, FUT1, ST3GAL1, HEXA, B3GALNT1, ST3GAL2, ABO, GLA, A4GALT, ST8SIA1, NAGA, FUT9
Column: 41598_2025_5179_MOESM13_ESM.xlsx-Supplementary_Table_3-Unnamed_261

Genes (28): FUT6, B4GALT4, B3GALT2, FUT2, B4GALNT2, B4GALT1, FUT1, FUT7, B4GALT3, ST3GAL3, B3GALT5, ST8SIA1, FUT9, A4GALT, ABO, B3GALNT1, B3GALT1, FUT5, ST3GAL6, B3GNT5, B3GNT4, B3GNT2, GCNT2, B3GNT3, FUT3, B4GALT2, ST3GAL4, FUT4
Column: 41598_2025_5179_MOESM13_ESM.xlsx-Supplementary_Table_3-Unnamed_262

Genes (26): PIGY, PIGW, PIGG, PIGT, PIGU, DPM2, PIGO, MPPE1, PIGC, PIGA, PIGP, PIGQ, PIGB, GPLD1, PIGK, PIGV, PGAP1, PIGM, PIGX, PIGF, PIGS, PIGH, PIGL, PIGN, PIGZ, GPAA1
Column: 41598_2025_5179_MOESM13_ESM.xlsx-Supplementary_Table_3-Unnamed_263

Genes (30): CAT, SHMT1, ACO2, AGXT, ACO1, GLDC, HAO2, PCCA, SHMT2, DLD, CS, MMUT, ACSS2, HYI, ACAT1, PGP, GLYCTK, PCCB, HOGA1, ACAT2, GLUL, AMT, HAO1, AFMID, MCEE, MDH2, MDH1, ACSS1, GCSH, GRHPR
Column: 41598_2025_5179_MOESM13_ESM.xlsx-Supplementary_Table_3-Unnamed_264

Genes (22): ASPA, ALDH3B2, CNDP1, UROC1, ALDH9A1, ALDH1B1, FTCD, CNDP2, HDC, MAOB, CARNS1, ALDH3A1, AMDHD1, AOC1, MAOA, HAL, ALDH3A2, ALDH2, ALDH3B1, ALDH7A1, HNMT, CARNMT1
Column: 41598_2025_5179_MOESM13_ESM.xlsx-Supplementary_Table_3-Unnamed_265

Genes (73): INPP1, PLCD4, PLCB4, PLCD3, PIP4K2B, MTMR7, PLCB2, IMPA2, MTMR14, ITPKB, PIP5K1A, MTMR3, PIP5K1B, PLCH2, FIG4, MTMR4, PLCH1, MIOX, MTMR2, INPP5K, PIK3C3, PLCE1, PIK3C2B, ITPKA, INPP4A, PIP4K2C, INPP4B, INPP5J, SYNJ2, PIK3CG, PLCG2, MTM1, PIP5KL1, MTMR8, CDIPT, IPMK, PIK3CA, ITPK1, PLCB3, SYNJ1, PIK3C2A, IPPK, PLCB1, PIP5K1C, PLCG1, PI4KA, INPP5B, INPP5D, INPP5A, ITPKC, MINPP1, PLCD1, MTMR6, INPP5F, PI4KB, PIK3CD, PIP4K2A, ALDH6A1, ISYNA1, IMPA1, PIK3CB, TPI1, PIK3C2G, PIKFYVE, SACM1L, PI4K2A, PTEN, PI4K2B, INPP5E, INPPL1, OCRL, PLCZ1, MTMR1
Column: 41598_2025_5179_MOESM13_ESM.xlsx-Supplementary_Table_3-Unnamed_266

Genes (30): CYP1A2, PLA2G2E, CYP2J2, CYP2C9, PLA2G2C, PLA2G2F, PLAAT3, PLAAT2, CYP2C19, PLA2G5, PLB1, CYP2C8, PLA2G12B, PLA2G2A, PLA2G4D, PLA2G1B, PLA2G3, PLA2G4F, PLA2G6, ALOX15, PLA2G10, PLA2G12A, JMJD7-PLA2G4B, PLA2G4A, PLA2G4B, PLA2G4C, PLA2G2D, PLA2G4E, CYP3A4, CYP2E1
Column: 41598_2025_5179_MOESM13_ESM.xlsx-Supplementary_Table_3-Unnamed_267

Genes (19): DLD, OGDHL, PDHA1, OGDH, DHTKD1, LIPT2, PDHB, LIAS, ACSM1, GLDC, DLST, BCKDHA, LIPT1, BCKDHB, DBT, AMT, PDHA2, DLAT, GCSH
Column: 41598_2025_5179_MOESM13_ESM.xlsx-Supplementary_Table_3-Unnamed_268

Genes (63): KMT5B, COLGALT1, ALDH7A1, SUV39H1, TMLHE, KMT2E, ALDH2, SETDB1, DLST, HADH, SETMAR, CAMKMT, DLD, DOT1L, ACAT2, NSD1, BBOX1, EZH2, EHMT2, GCDH, DHTKD1, PRDM2, KMT5A, KMT2A, ECHS1, ASH1L, EZH1, SMYD2, SETD2, PLOD3, EHMT1, KMT2C, HADHA, MECOM, COLGALT2, PHYKPL, PRDM9, NSD3, SETD1A, AASS, SUV39H2, SETD1B, ALDH1B1, PIPOX, ALDH3A2, SMYD3, SETDB2, PLOD2, PLOD1, SETD7, HYKK, KMT2B, SMYD1, KMT2D, EHHADH, NSD2, ACAT1, PRDM7, AADAT, KMT5C, ALDH9A1, PRDM6, PRDM16
Column: 41598_2025_5179_MOESM13_ESM.xlsx-Supplementary_Table_3-Unnamed_269

Genes (23): B4GAT1, B3GAT2, RXYLT1, MGAT5B, B4GALT1, CHST10, FUT9, LARGE2, POMGNT2, LARGE1, FUT4, CRPPA, B3GALNT2, POMT1, FKTN, B4GALT2, POMGNT1, FKRP, ST3GAL3, B3GAT1, POMT2, B4GALT3, POMK
Column: 41598_2025_5179_MOESM13_ESM.xlsx-Supplementary_Table_3-Unnamed_270

Genes (76): UGT1A9, UGT1A4, AKR7A3, CYP3A4, UGT2A2, MGST2, CYP2A6, GSTA5, CYP2S1, ADH1C, UGT1A8, GSTK1, UGT1A1, GSTO2, CYP3A5, CYP2A7, UGT1A6, ADH5, CYP2D7, GSTA4, ADH1A, ADH6, GSTM2, CYP2B6, UGT1A3, MGST3, CYP2A13, CYP1A1, UGT1A10, UGT2B10, CYP1B1, CYP2D6, ADH7, HPGDS, CBR3, DHDH, UGT2A3, UGT1A7, CYP2C9, GSTM4, SULT2A1, GSTA3, UGT2B28, GSTA2, GSTT2B, AKR7L, HSD11B1, CBR1, MGST1, GSTO1, CYP2E1, GSTM1, GSTA1, UGT2B7, UGT2B4, ALDH3B2, GSTT1, GSTM3, ADH1B, CYP2F1, AKR7A2, GSTT2, UGT2A1, HSD11B1L, ALDH3A1, UGT2B11, ALDH3B1, UGT2B15, AKR1C1, GSTM5, CYP1A2, ADH4, EPHX1, GSTP1, UGT2B17, UGT1A5
Column: 41598_2025_5179_MOESM13_ESM.xlsx-Supplementary_Table_3-Unnamed_271

Genes (36): C1GALT1C1, GALNT6, B4GALT5, ST6GALNAC4, GALNT12, GALNT13, GALNT10, GALNT16, GALNT8, ST3GAL2, GALNT9, GALNTL5, GCNT4, GALNT2, B3GNT3, GALNTL6, C1GALT1, ST6GALNAC2, GALNT4, ST6GALNAC3, GALNT14, GALNT17, B3GNT6, GCNT3, GALNT3, GALNT5, GALNT11, C1GALT1C1L, GALNT15, POC1B-GALNT4, GCNT1, ST3GAL1, GALNT1, GALNT7, GALNT18, ST6GALNAC1
Column: 41598_2025_5179_MOESM13_ESM.xlsx-Supplementary_Table_3-Unnamed_272

Genes (53): MGAT5B, MGAT4D, ALG9, ALG11, DPM1, RPN1, DAD1, ALG12, MOGS, MGAT2, B4GALT3, B4GALT2, MGAT3, STT3A, MAN1A2, SRD5A3, MGAT4A, GANAB, MGAT4C, TMEM258, MAN2A2, OSTC, DOLPP1, MAGT1, B4GALT1, DOLK, ALG5, MAN1A1, RPN2, ST6GAL2, ALG10, ST6GAL1, ALG14, DPM2, ALG1, MGAT5, ALG8, ALG13, FUT8, TUSC3, STT3B, MGAT1, MAN2A1, DPAGT1, MAN1B1, ALG10B, MGAT4B, ALG6, ALG2, MAN1C1, ALG3, DPM3, DDOST
Column: 41598_2025_5179_MOESM13_ESM.xlsx-Supplementary_Table_3-Unnamed_273

Genes (5): GCK, HK2, HKDC1, HK1, HK3
Column: 41598_2025_5179_MOESM13_ESM.xlsx-Supplementary_Table_3-Unnamed_274

Genes (38): NUDT12, PNP, ENPP1, NT5DC4, NMNAT1, QPRT, NT5C2, ASPDH, SIRT5, NAMPT, NT5E, NMRK2, NT5C, SIRT3, NT5M, NNT, NMRK1, CD38, NADK, NMNAT3, NT5C1B-RDH14, NT5C1B, NT5C1A, NMNAT2, SIRT4, NUDT13, NAPRT, ENPP3, AOX1, SIRT6, SIRT7, NNMT, SIRT2, NADK2, SIRT1, BST1, NADSYN1, SARM1
Column: 41598_2025_5179_MOESM13_ESM.xlsx-Supplementary_Table_3-Unnamed_275

Genes (17): CA6, CA4, CA5B, CA13, CA1, GLUL, GLUD1, CA8, CA7, CA12, GLUD2, CA3, CA14, CA2, CPS1, CA9, CA5A
Column: 41598_2025_5179_MOESM13_ESM.xlsx-Supplementary_Table_3-Unnamed_276

Genes (20): MTHFR, ALDH1L2, MTHFD2, AMT, MTHFS, MTHFD2L, MTR, DHFR, DHFR2, GART, ST20-MTHFS, ALDH1L1, MTFMT, ATIC, MTHFD1, TYMS, SHMT2, MTHFD1L, FTCD, SHMT1
Column: 41598_2025_5179_MOESM13_ESM.xlsx-Supplementary_Table_3-Unnamed_277

Genes (18): FUCA1, NEU3, FUCA2, GBA2, MANBA, MAN2C1, NEU1, GBA1, NEU2, HEXD, NEU4, ENGASE, MAN2B2, HEXA, HEXB, GLB1, MAN2B1, AGA
Column: 41598_2025_5179_MOESM13_ESM.xlsx-Supplementary_Table_3-Unnamed_278

Genes (47): GALNT4, GALNT8, GALNT1, POMT1, POMT2, B4GALT2, GALNT14, GALNT15, POFUT2, GALNT7, GALNT6, GALNT18, B3GLCT, ST6GAL1, GALNT13, RFNG, GALNT2, OGT, C1GALT1C1L, GALNT16, GALNT10, GXYLT2, GALNT9, GALNT17, GALNTL6, MFNG, GXYLT1, POGLUT1, C1GALT1, GALNT11, GALNTL5, LFNG, EOGT, POC1B-GALNT4, B4GALT1, XXYLT1, ST3GAL3, B4GALT3, C1GALT1C1, POFUT1, COLGALT1, GALNT5, GALNT12, GALNT3, COLGALT2, PLOD3, ST6GAL2
Column: 41598_2025_5179_MOESM13_ESM.xlsx-Supplementary_Table_3-Unnamed_279

Genes (134): NDUFB1, NDUFA7, UQCRC2, UQCRHL, ATP6V0A1, CYCS, ATP6V0D2, COX6B1, UQCRQ, ATP6V0A4, COX5A, ATP5PF, COX4I2, ATP5F1C, COX8A, COX6B2, NDUFC2, NDUFS2, ATP6V1C2, ATP5F1A, NDUFV3, ATP5PO, COX7B, SDHD, MT-ATP6, NDUFA3, COX11, NDUFB5, NDUFC1, MT-ND5, COX7A1, ATP6V1C1, ATP4B, NDUFB3, MT-CO2, COX4I1, ATP6V1B1, ATP6V0E2, ATP6AP1, COX17, NDUFA9, NDUFV1, COXFA4L2, UQCRC1, MT-CO3, NDUFS6, NDUFA8, MT-ND6, ATP6V1B2, ATP6V0C, NDUFC2-KCTD14, ATP6V1G1, NDUFB9, NDUFA13, COX6A1, UQCR10, NDUFAB1, ATP6V1E2, ATP5PD, MT-ATP8, ATP12A, NDUFA5, PPA1, ATP4A, LHPP, MT-ND1, ATP5F1B, NDUFB8, ATP6V0E1, NDUFS8, NDUFB2, UQCR11, NDUFA10, MT-ND4L, COX7A2L, COX6A2, COX7C, ATP5MF, ATP5F1E, COXFA4, ATP6V1G2, NDUFB4, ATP6V1G3, NDUFS3, UQCRH, NDUFB11, MT-CYB, NDUFS5, NDUFB6, NDUFS7, NDUFV2, ATP6V1A, ATP5MC3, ATP6V1D, PPA2, NDUFA2, UQCRB, COX8C, NDUFB7, NDUFA6, ATP5MC1, ATP5ME, COX7A2, COX5B, COX6C, SDHA, NDUFA1, ATP6V0A2, ATP6V1F, COX10, ATP5PB, NDUFB10, ATP6V0D1, TCIRG1, ATP5MG, NDUFA12, ATP5MC2, ATP6V1H, MT-ND3, NDUFS1, CYC1, NDUFS4, SDHC, COX7B2, ATP5F1D, NDUFA11, MT-CO1, COX15, ATP6V0B, MT-ND2, UQCRFS1, ATP6V1E1, MT-ND4, SDHB
Column: 41598_2025_5179_MOESM13_ESM.xlsx-Supplementary_Table_3-Unnamed_280

Genes (21): PPCS, ENPP3, PANK1, AASDHPPT, UPB1, PANK2, ENPP1, DPYD, BCAT1, COASY, VNN1, VNN2, PPCDC, ALDH3A2, CSAD, PANK3, ALDH2, GADL1, DPYS, BCAT2, ALDH1B1
Column: 41598_2025_5179_MOESM13_ESM.xlsx-Supplementary_Table_3-Unnamed_281

Genes (36): UGT2B28, UGT2B4, XYLB, UGDH, RPE, UGT2B11, UGT2A3, UGT1A9, UGT1A6, CRPPA, GUSB, UGT2B7, UGT1A7, UGT2B15, AKR1B1, KL, AKR1A1, UGP2, UGT2A2, AKR1B10, DCXR, SORD, FGGY, UGT2B17, DHDH, UGT1A1, AKR1B15, UGT1A5, UGT1A4, UGT1A8, UGT2A1, RPEL1, UGT1A10, UGT2B10, UGT1A3, CRYL1
Column: 41598_2025_5179_MOESM13_ESM.xlsx-Supplementary_Table_3-Unnamed_282

Genes (31): PFKM, PFKL, TALDO1, GLYCTK, TKTL2, FBP2, PRPS1L1, RGN, RPEL1, IDNK, RPE, TKT, PGD, TKTL1, PRPS1, GPI, G6PD, H6PD, PFKP, PRPS2, DERA, RPIA, ALDOB, FBP1, PGLS, PGM2, SHPK, PGM1, ALDOA, ALDOC, RBKS
Column: 41598_2025_5179_MOESM13_ESM.xlsx-Supplementary_Table_3-Unnamed_283

Genes (16): HPD, MIF, MAOB, AOC2, GOT1L1, GOT2, GOT1, AOC3, TAT, IL4I1, DDC, ALDH3B2, MAOA, ALDH3A1, PAH, ALDH3B1
Column: 41598_2025_5179_MOESM13_ESM.xlsx-Supplementary_Table_3-Unnamed_284

Genes (6): TAT, PAH, GOT2, GOT1L1, GOT1, IL4I1
Column: 41598_2025_5179_MOESM13_ESM.xlsx-Supplementary_Table_3-Unnamed_285

Genes (6): SELENOI, CEPT1, PCYT1B, PCYT1A, PCYT2, CHPT1
Column: 41598_2025_5179_MOESM13_ESM.xlsx-Supplementary_Table_3-Unnamed_286

Genes (46): UGT1A7, UGT2B10, ALAS2, PPOX, UGT2B15, UGT2B11, HMOX2, HMOX1, HMBS, GUSB, COX15, UGT2A2, HEPHL1, UROS, UGT1A5, BLVRA, EPRS1, UGT2B7, MMAB, UROD, UGT2B28, FTL, UGT1A10, FTH1, UGT1A8, FECH, UGT2A1, UGT1A4, EARS2, HCCS, FTMT, COX10, UGT2B17, CP, HEPH, UGT1A3, UGT1A6, FXN, ALAS1, UGT2B4, UGT1A1, BLVRB, ALAD, UGT2A3, UGT1A9, CPOX
Column: 41598_2025_5179_MOESM13_ESM.xlsx-Supplementary_Table_3-Unnamed_287

Genes (17): CYP7A1, AKR1D1, ACOX2, CYP39A1, SCP2, HSD3B7, SLC27A5, CYP8B1, CYP46A1, HSD17B4, AMACR, CYP27A1, AKR1C4, CH25H, ACOT8, BAAT, CYP7B1
Column: 41598_2025_5179_MOESM13_ESM.xlsx-Supplementary_Table_3-Unnamed_288

Genes (32): BCKDHB, ACACB, HADHA, ACOX1, PCCB, HIBCH, EHHADH, DBT, ACSS1, ACADS, LDHAL6A, MCEE, ACSS2, LDHB, LDHC, SUCLG1, ALDH6A1, ACOX3, ACACA, MLYCD, ABAT, SUCLA2, MMUT, LDHA, DLD, SUCLG2, PCCA, ECHDC1, LDHAL6B, ECHS1, BCKDHA, ACSS3
Column: 41598_2025_5179_MOESM13_ESM.xlsx-Supplementary_Table_3-Unnamed_289

Genes (128): NME1-NME2, GUCY1A1, ENPP3, NME6, PDE1C, PDE8A, AMPD1, NT5DC4, ENTPD2, NT5C1B-RDH14, NT5E, PDE7A, ADCY9, ADA, ADCY6, NME1, PGM1, PDE2A, PRPS2, ADCY8, LACC1, PPAT, NT5C, IMPDH1, AK3, ADA2, XDH, PNP, PDE3A, ATIC, APRT, NUDT5, GUCY1B1, NT5M, NUDT2, PAICS, PFAS, PDE6A, ALLC, ADK, PDE4B, NME4, ADCY5, AMPD2, PDE6H, AK2, NUDT9, ENPP4, GDA, ADCY10, PRPS1, GMPR2, ADCY7, NME3, GUCY2C, URAD, PDE10A, ADCY2, GUK1, PDE9A, NT5C1B, ADCY4, ADCY3, PRPS1L1, PDE3B, PDE6C, PAPSS2, PDE6D, PDE4A, ENTPD1, FHIT, PDE4D, PDE6G, GMPR, AK4, PDE8B, HDDC3, ENTPD5, PDE6B, PDE5A, PAPSS1, GMPS, GUCY2D, PDE1B, GART, NUDT16, AK1, ENTPD6, RRM2B, AMPD3, GUCY1A2, DGUOK, ADSS1, NME2, NT5C1A, AK7, ADSL, RRM2, ENTPD8, ADSS2, ENTPD3, ENTPD4, ITPA, AK9, NPR2, PDE7B, PRUNE1, NT5C2, AK5, AK6, ADPRM, DCK, NME7, GUCY2F, AK8, CANT1, PDE4C, ENPP1, HDDC2, RRM1, NPR1, IMPDH2, PDE11A, ADCY1, NTPCR, HPRT1, PDE1A, PGM2
Column: 41598_2025_5179_MOESM13_ESM.xlsx-Supplementary_Table_3-Unnamed_290

Genes (58): NT5C, UPB1, ENTPD3, NT5DC4, NME7, RRM1, TYMP, UCKL1, NT5C1B, NT5E, ENPP3, NME4, ENTPD6, NME3, NME1, CANT1, UPP1, HDDC2, NUDT2, UCK2, TK1, ENTPD5, CTPS2, NME6, ENTPD8, NT5C1A, UMPS, NT5C1B-RDH14, ASMTL, DCK, NME1-NME2, ENPP1, TYMS, UPP2, CAD, RRM2B, NT5M, DTYMK, DCTD, RRM2, DUT, DPYS, NT5C2, DPYD, ENTPD4, CDA, CMPK1, DHODH, DCTPP1, CTPS1, NME2, NT5C3B, AK9, UCK1, ENTPD1, TK2, CMPK2, NT5C3A
Column: 41598_2025_5179_MOESM13_ESM.xlsx-Supplementary_Table_3-Unnamed_291

Genes (47): ADH1B, ALDH2, PC, ACSS1, ALDH1B1, ADH1A, FH, PCK1, MDH1, ACYP2, PKM, DLAT, ADH7, PKLR, LDHD, ADH4, DLD, ME2, MDH2, ACACA, LDHAL6A, ADH5, ACACB, LDHAL6B, ALDH3A2, GRHPR, ME1, ACOT12, LDHC, HAGH, ALDH9A1, ALDH7A1, ACYP1, ACSS2, ME3, PDHA1, PDHA2, ACAT2, AKR1A1, LDHB, ACAT1, ADH1C, PDHB, GLO1, LDHA, ADH6, PCK2
Column: 41598_2025_5179_MOESM13_ESM.xlsx-Supplementary_Table_3-Unnamed_292

Genes (68): UGT1A1, ADH4, RPE65, CYP2B6, CYP2C8, ADH1B, UGT1A10, ALDH1A3, UGT1A5, UGT2B17, UGT2B10, AOX1, UGT2A1, ADH1A, HSD17B6, UGT2B15, ADH1C, CYP1A1, RETSAT, RDH13, RDH11, UGT1A9, RDH12, CYP3A7-CYP3A51P, CYP3A5, CYP27C1, UGT1A7, AWAT2, CYP3A7, UGT2A3, CYP2C18, CYP26C1, RDH16, CYP2S1, RDH5, CYP1A2, UGT2B28, DHRS4L2, UGT1A3, SDR16C5, ADH5, BCO1, CYP2C9, CYP26A1, DHRS4, DHRS3, ADH6, UGT2B4, ALDH1A2, UGT2B7, DGAT1, DHRS9, CYP2A6, RDH8, PNPLA4, RDH10, ADH7, CYP2W1, UGT1A4, CYP3A4, LRAT, UGT1A8, CYP26B1, UGT2A2, CYP2A7, ALDH1A1, UGT1A6, UGT2B11
Column: 41598_2025_5179_MOESM13_ESM.xlsx-Supplementary_Table_3-Unnamed_293

Genes (8): ENPP1, BLVRB, ACP1, ACP5, FLAD1, ACP2, RFK, ENPP3
Column: 41598_2025_5179_MOESM13_ESM.xlsx-Supplementary_Table_3-Unnamed_294

Genes (17): SEPHS1, TXNRD1, PAPSS1, PAPSS2, KYAT1, INMT, MARS2, PSTK, MARS1, CTH, TXNRD3, TXNRD2, SEPSECS, KYAT3, SEPHS2, MTR, SCLY
Column: 41598_2025_5179_MOESM13_ESM.xlsx-Supplementary_Table_3-Unnamed_295

Genes (54): SGMS1, SPHK1, SGPP2, SGPP1, CERS3, SPTLC1, GM2A, SPHK2, CERS1, SMPD1, SPTLC3, CERS2, SMPD2, GBA1, GLB1, CERS5, DEGS2, ASAH1, PSAP, SGMS2, HEXB, KDSR, SMPD3, ARSA, CERK, SGPL1, ASAH2, PLPP1, PLPP2, DEGS1, GAL3ST1, SPTLC2, UGCG, PLPP3, GLA, CERS4, PSAPL1, B4GALT5, ACER2, ENPP7, SMPD4, NEU1, B4GALNT1, UGT8, B4GALT6, NEU4, CERS6, ACER3, ACER1, GALC, GBA2, HEXA, NEU3, NEU2
Column: 41598_2025_5179_MOESM13_ESM.xlsx-Supplementary_Table_3-Unnamed_296

Genes (36): GANC, GCK, AMY2B, G6PC1, AMY1A, HK1, GYS1, HKDC1, G6PC3, UGP2, ENPP3, AMY2A, GBA3, HK2, PGM2L1, AGL, AMY1B, GYG2, GYS2, G6PC2, GYG1, PYGB, SI, PYGM, AMY1C, HK3, PYGL, GAA, GBE1, PGM1, GPI, MGAM, PGM2, MGAM2, TREH, ENPP1
Column: 41598_2025_5179_MOESM13_ESM.xlsx-Supplementary_Table_3-Unnamed_297

Genes (20): TM7SF2, LBR, LIPA, SC5D, CYP27B1, CYP24A1, SQLE, DHCR24, HSD17B7, MSMO1, FDFT1, CEL, SOAT1, CYP2R1, NSDHL, CYP51A1, SOAT2, EBP, DHCR7, LSS
Column: 41598_2025_5179_MOESM13_ESM.xlsx-Supplementary_Table_3-Unnamed_298

Genes (62): AKR1C1, HSD11B2, SRD5A2, HSD17B3, HSD17B11, CYP7A1, UGT2A2, SRD5A1, CYP1B1, LRTOMT, AKR1D1, CYP1A2, STS, AKR1C3, CYP1A1, UGT2B15, HSD11B1L, UGT2B10, UGT2A1, UGT1A6, CYP3A7, CYP2E1, HSD17B6, SULT1E1, UGT1A5, UGT1A10, HSD17B2, UGT2B17, CYP11A1, AKR1C2, UGT2B28, CYP3A5, CYP7B1, HSD3B1, UGT1A8, HSD17B12, UGT1A7, CYP19A1, CYP11B2, CYP3A4, HSD17B8, UGT2B11, CYP17A1, COMT, HSD3B2, HSD17B1, SRD5A3, UGT1A9, AKR1C4, UGT1A1, CYP3A7-CYP3A51P, SULT2B1, UGT2A3, DHRS11, CYP21A2, UGT1A4, HSD11B1, UGT1A3, UGT2B4, UGT2B7, CYP11B1, HSD17B7
Column: 41598_2025_5179_MOESM13_ESM.xlsx-Supplementary_Table_3-Unnamed_299

Genes (10): SELENBP1, PAPSS2, PAPSS1, MPST, ETHE1, TST, SUOX, BPNT1, BPNT2, SQOR
Column: 41598_2025_5179_MOESM13_ESM.xlsx-Supplementary_Table_3-Unnamed_300

Genes (16): CDO1, GAD1, FMO2, ADO, GGT1, FMO3, CSAD, GGT7, BAAT, FMO4, FMO1, GGT5, FMO5, GGT6, GADL1, GAD2
Column: 41598_2025_5179_MOESM13_ESM.xlsx-Supplementary_Table_3-Unnamed_301

Genes (23): RCE1, PCYOX1, FNTA, MVK, CHURC1-FNTB, IDI2, ZMPSTE24, HMGCS2, GGPS1, ACAT1, DHDDS, HMGCS1, PMVK, ACAT2, FNTB, HMGCR, PDSS2, MVD, FDPS, NUS1, IDI1, PDSS1, ICMT
Column: 41598_2025_5179_MOESM13_ESM.xlsx-Supplementary_Table_3-Unnamed_302

Genes (15): NTPCR, AK7, ALPI, NFS1, AK5, ALPL, TPK1, ALPG, AK2, AK1, ALPP, AK4, THTPA, ACP1, AK8
Column: 41598_2025_5179_MOESM13_ESM.xlsx-Supplementary_Table_3-Unnamed_303

Genes (42): AFMID, CYP1A2, TPH2, KYAT1, KYNU, HADHA, KYAT3, IL4I1, AOC1, TDO2, ALDH2, ACAT1, AANAT, DHTKD1, CYP1A1, HAAO, HADH, MAOB, EHHADH, ALDH1B1, ALDH9A1, IDO1, ASMT, DLST, KMO, ACAT2, TPH1, ALDH8A1, DLD, AADAT, CAT, ECHS1, AOX1, DDC, CYP1B1, MAOA, ACMSD, IDO2, INMT, ALDH7A1, ALDH3A2, GCDH
Column: 41598_2025_5179_MOESM13_ESM.xlsx-Supplementary_Table_3-Unnamed_304

Genes (36): MIF, ADH1B, DCT, ALDH3B1, ADH5, TAT, GOT1, IL4I1, HGD, TYR, MAOB, AOX1, ALDH3B2, ALDH3A1, MAOA, DBH, LRTOMT, ADH1C, AOC2, GSTZ1, ADH6, ADH4, PNMT, DDC, FAHD1, TYRP1, ADH7, ADH1A, HPD, GOT1L1, COMT, AOC3, TH, GOT2, TPO, FAH
Column: 41598_2025_5179_MOESM13_ESM.xlsx-Supplementary_Table_3-Unnamed_305

Genes (11): HPD, COQ7, COQ3, VKORC1L1, COQ6, TAT, COQ2, GGCX, NQO1, COQ5, VKORC1
Column: 41598_2025_5179_MOESM13_ESM.xlsx-Supplementary_Table_3-Unnamed_306

Genes (48): AOX1, AGXT2, DLD, ACAA2, HADH, ACADM, EHHADH, HADHB, BCKDHA, MMUT, PCCB, ALDH6A1, ALDH9A1, ACAD8, HIBCH, ACADSB, ECHS1, ALDH7A1, MCCC1, OXCT1, ACAT2, PCCA, HIBADH, HMGCL, HMGCLL1, HMGCS2, BCAT2, ALDH3A2, AUH, ACAA1, ALDH2, IVD, MCEE, HADHA, DBT, OXCT2, ACSF3, ACADS, HMGCS1, ACAT1, MCCC2, ABAT, AACS, BCKDHB, ALDH1B1, IL4I1, BCAT1, HSD17B10
Column: 41598_2025_5179_MOESM13_ESM.xlsx-Supplementary_Table_3-Unnamed_308

Genes (42): MGAT4A, ALG11, B4GALNT4, MAN1A1, ALG13, MAN1A2, RPN2, CHST8, STT3A, ALG1, ALG14, DAD1, ALG9, MAN2A1, ALG3, ALG2, MAN2A2, MGAT4B, B4GALNT3, TMEM258, STT3B, MGAT4C, MAN1C1, B4GALT2, ST3GAL3, B4GALT1, MAN1B1, B4GALT3, MGAT1, HEXB, HEXA, TUSC3, DDOST, OSTC, HEXD, ALG12, MAGT1, CHST9, RPN1, MGAT4D, MGAT2, FUT8
Column: 41598_2025_5179_MOESM13_ESM.xlsx-Supplementary_Table_3-Unnamed_309

Genes (6): PSAT1, PDXK, PHOSPHO2, PDXP, PNPO, AOX1
Column: 41598_2025_5179_MOESM13_ESM.xlsx-Supplementary_Table_3-Unnamed_310

Genes (76): ZFP36, CYP4F22, STC2, SCGB2A2, CYP4X1, SCGB1D2, CYBRD1, HMGCS2, TPSAB1, TSPAN7, FOSB, ADH1A, LTF, OMD, TMEM119, SLC26A3, CYP4Z1, ZBTB16, MUCL1, FOS, THBS4, TUBA3D, NOSTRIN, CFD, C4B, SEC14L2, DUSP1, CCN5, CX3CR1, SFRP4, OGN, PLIN4, LRG1, FABP4, CLIC6, EGR1, CD36, SUSD3, APOD, CCL14, BTG2, PTPRT, CLDN5, ABCA8, TCN1, CIDEC, CILP, GRP, SVEP1, FCER1A, CPA3, UGT2B11, PODN, PGM5, RTN1, DPT, CTSG, PLAC9, SLC40A1, PLIN1, GJA1, LAMA2, FGD3, FHL1, SCGB3A1, ACKR1, GP2, NTN4, KLK4, MFAP4, MAOA, CIDEA, MS4A7, SCUBE2, MYH11, MMP23B
Column: 41598_2025_5179_MOESM13_ESM.xlsx-Supplementary_Table_8-Supplementary_Table_8_Signature_gene_sets_of_BCMS

Genes (68): KIF20A, SOX11, PIMREG, CCNE2, UBE2C, POLQ, ASPM, MAD2L1, NCAPG, TROAP, ART3, CDCA5, RAD51AP1, VGLL1, ELF5, CDC45, TMSB15A, CDC20, DLGAP5, CRABP1, AURKB, CENPF, HJURP, GABRP, KRT81, CCNE1, KIF2C, CDT1, TTK, KIF1A, UBE2T, MCM10, CDCA7, INAVA, BIRC5, CENPN, CCNB2, TOP2A, VGF, FOXM1, SEPTIN3, BUB1, TRIP13, CENPA, CBX2, MELK, KIFC1, MSLN, SLC7A5, AURKA, STIL, TPX2, STMN1, E2F2, CKAP2L, MCM2, CCNA2, EXO1, CENPW, GGH, MCM4, PSAT1, ANLN, SACK1D, CEP55, CDCA3, CDCA8, PTTG1
Column: 41598_2025_5179_MOESM13_ESM.xlsx-Supplementary_Table_8-Unnamed_1

Genes (148): GCH1, ABAT, MBOAT1, ESRRA, CYP2R1, ABCA1, CYP8B1, GMPS, GLYATL3, LPCAT3, ACSL1, MED28, MED21, GLYATL2, CYP2A7, PLA2G1B, NCOR1, CPT1A, NFYA, FHL2, GPX2, MED13, NCOA3, PLA2G12A, HIBCH, CIAO1, MED30, COQ9, NR1H2, PLA2G3, POLD1, ALDH2, CIAO2B, PTGES2, FADS1, ANGPTL4, PITPNM1, HELZ2, MED27, MVD, PPARGC1B, CALM1, HMGCR, TNFRSF21, MED24, MED9, RORA, ALDH3A2, AIP, CARNS1, PLA2G4C, ACADM, AKT1, CARM1, CYP21A2, COQ7, G0S2, OSBPL8, PTGS1, TXNRD1, PLA2R1, JMJD7-PLA2G4B, MED10, THRAP3, ACAT1, CYP4F11, AZIN2, PPAT, MED1, PLB1, PDSS1, IMPDH1, DPYD, RCE1, COQ3, ALDH6A1, CIAPIN1, CDS1, EPHX2, CDK19, ACADS, TGS1, MED11, HADHB, CDK8, HPGDS, PLIN2, ARNT2, PLAAT2, TRIB3, PCYOX1, ALOX5, PLA2G2A, ALDH3B2, SERPINA6, PPARA, ADSL, IMPDH2, GGT5, FDPS, TIAM2, GGT1, PLA2G2C, NCOA1, CSAD, CBR1, PFAS, GCHFR, ACAT2, HSP90AB1, CYP4F22, PMVK, CYP2D6, MED15, PPARG, MED13L, AKR1C3, LTC4S, ACOX1, ACSM5, MED12, SREBF1, GAD1, PLA2G4D, HMGCS1, HSP90AA1, CYP4A11, CYP2J2, PTGR1, SMARCD3, SLC27A1, PLA2G6, LTA4H, GSR, COQ2, PAPSS2, MED6, NUS1, HSD11B2, MVK, ALDH9A1, PAICS, FDFT1, CPT2, ATIC, MED20, NCOA6, SMOX
Column: 41598_2025_5179_MOESM13_ESM.xlsx-Supplementary_Table_12-Supplementary_Table_12_Construction_of_26_metabolic_pathway-related_prognostic_models

Genes (73): HMGCR, PLA2G4C, SREBF1, G0S2, PLA2G12A, HSP90AB1, CIAPIN1, CYP2D6, PTGES2, CYP4F22, CPT2, CALM1, PLA2G6, SLC27A1, ALDH2, SMOX, LPCAT3, CYP2J2, CDS1, ACADS, GLYATL2, PAPSS2, PAICS, CYP2A7, PMVK, GCHFR, NFYA, PLA2G3, GCH1, TIAM2, PPARA, HSP90AA1, TRIB3, ALOX5, PLA2G2A, SMARCD3, ABAT, COQ3, CSAD, CARNS1, MED30, RORA, CYP8B1, MED13L, POLD1, ACSL1, FDFT1, AKT1, CIAO1, AIP, PLB1, ACADM, MVD, DPYD, GMPS, HSD11B2, CYP2R1, MED10, GGT5, CPT1A, GLYATL3, MED12, ACAT1, PLAAT2, MED13, MED9, PLA2G4D, MED6, ARNT2, GAD1, TXNRD1, PLIN2, PITPNM1
Column: 41598_2025_5179_MOESM13_ESM.xlsx-Supplementary_Table_12-Unnamed_7

Paper: PMC12216186 (part 3 of 3)
